Paper: PMC2911390
Source: Rummagene, which extracts columns of genes from supplementary tables. Genes are given as human symbols even where the study used another organism, and not in the table's order.

Column: 1755-8794-3-26-S3.XLS-Sheet1-RAS_Signature_UP
Caption: identification of a 147 gene signature (105 up genes, 42 down genes, Additional file **3**)  Additional file 3RAS signature genes. Genes comprising the RAS signature  Click here for file
Genes (105): ITGA2, SDC4, PIK3CD, TNS4, KCNN4, SESN2, IL13RA2, CCL20, TNFRSF10B, DUSP5, GLTP, PTGS2, DENND2C, IL1A, TUBA4A, CXCL3, PTHLH, KLF5, IER3, MAP1LC3B, SFN, CXCL2, SLC16A3, SERPINB1, KLF6, CXCL5, PRNP, CD274, MAP7D1, SDC1, CXCL8, TNFRSF10A, TMEM45B, SERPINB2, MAST4, PHLDA1, NIPAL1, HBEGF, TNFRSF12A, GDF15, CAPZA1, LIF, CXCL1, MMP14, PNMA2, PHLDA2, NDRG1, SERPINB5, EFNB1, FOS, TIMP1, UAP1, ADAM8, NAMPT, NFKBIZ, LAMA3, ANGPTL4, IL1B, CLCF1, FERMT1, TOR1AIP1, EREG, EHD1, PI3, PLAUR, DUSP1, PTX3, MXD1, VEGFA, DUSP6, DUSP4, TSC22D1, OXSR1, NT5E, ELK3, ZFP36, LDLR, SLC2A3, SLC9A1, MALL, PTPRE, BMAL2, ADRB2, FOXQ1, S100A6, KCNK1, PPP1R15A, SLC2A14, CSNK1D, UPP1, CALM2, SPRY4, EGR1, CALU, ITPR3, SEMA4B, PVR, G0S2, CDCP1, NAV3, TFPI2, PIM1, TGFA, MYDGF, LHFPL2

Column: 1755-8794-3-26-S3.XLS-Sheet1-RAS_Signature_DOWN
Caption: identification of a 147 gene signature (105 up genes, 42 down genes, Additional file **3**)  Additional file 3RAS signature genes. Genes comprising the RAS signature  Click here for file
Genes (41): ZNF292, ACAP2, KDM4C, ABCC5, SEC63, ERP44, SH3GL2, HTATSF1, CEP57L1, SMAD9, AUTS2, TBC1D24, ARMC8, COQ7, ZNF493, MSI1, HNRNPU, ENAH, NUP133, TMEFF1, SUGP1, ZNF669, PARP1, STARD7, DRD4, MSI2, TTC28, PIAS1, OGN, MIB1, GREB1L, RASL10B, CCSAP, CELSR2, MRPS14, ZNF441, RTN3, ID4, ZNF672, ATPAF1, ITSN1
